Paper: PMC5090125
Gene lists read by software from the paper's tables and supplementary files (Rummagene). Names were converted to human gene symbols, whatever the organism studied; row order is not kept.

Column: fgene-07-00191.nxml--RefSeq
Caption: Similarly, a list of the top 40 hyper-methylated genes in PD males (Table **3**)  Top 40 Hyper-methylated Genes in Parkinson's patientsMIR8073RXRAGABBR2IQSEC1MIR6819COL4A1MIR378BMIR4501LOC105376997ETV6HTTPDX1GALNT18ENPP6PLXNB2FGFR1OPWNT7ALPCAT1MUC2CYP21A2ATRFYNWEE1.homolLOC105378047LINC01014CACNG2ITPR3HS3ST5HSP90AA1CERKTUBA1CDTX1RHODGRIN2BYWHAGSEMA3DCTSDPAK2FGF3actin.bind
Genes (31): ITPR3 FGF3 ETV6 DTX1 RHOD SEMA3D CTSD PAK2 YWHAG CERK PDX1 FYN CEP43 GALNT18 LPCAT1 MUC2 HSP90AA1 GRIN2B PLXNB2 GABBR2 TUBA1C HS3ST5 IQSEC1 ATR ENPP6 RXRA CACNG2 HTT WNT7A CYP21A2 COL4A1
